Paper: PMC5952172
Gene lists read by software from the paper's tables and supplementary files (Rummagene). Names were converted to human gene symbols, whatever the organism studied; row order is not kept.

Column: Table_2.XLS-Tabelle1-Unnamed_5
Caption: An08g03690 has sequence homology of 76.1% when compared with S. cerevisiae Arf1 (Supplementary Table **S2**)  Click here for additional data file
Genes (5): ARF4 ARF3 ARL3 ARF1 ARL1
